Paper: PMC12230579
Source: Rummagene, which extracts columns of genes from supplementary tables. Genes are given as human symbols even where the study used another organism, and not in the table's order.

Column: fphar-16-1584766.nxml-TABLE_1-Targets; Supplementaryfile1.docx-1-Targets
Genes (7): ODC1, HMOX1, SDHB, NOS3, ALDH2, CDS1, GSR
